Gene lists read by software from the paper's tables and supplementary files (Rummagene). Names were converted to human gene symbols, whatever the organism studied; row order is not kept.

Genes (8): CYP21A2 TNIP1 KCTD13 CR1 BIN1 SORL1 RHO CELF1
Column: jpr-18-6527.nxml-Table_1-Gene_s

Paper: PMC12691660
